Paper: PMC5543118
Source: Rummagene, which extracts columns of genes from supplementary tables. Genes are given as human symbols even where the study used another organism, and not in the table's order.

Column: 41467_2017_174_MOESM8_ESM.xlsx-Supplementary_Data7-Breakpoint_2
Caption: Supplementary Data 7
Genes (6): RBFOX2, PPIL2, DDX49, ARHGAP20, ADNP, COA1

Column: 41467_2017_174_MOESM3_ESM.xlsx-Supplementary_Data2-Supplementary_Table_2
Caption: (non-radiation-associated) meningiomas as a control cohort. Whole-exome sequencing (WES) at a median depth of 11**2**  Supplementary Data 2
Genes (337): HIC2, INSRR, COL27A1, HELZ, ACIN1, NAPG, RAB28, TTLL7, GRID2IP, GJB1, TMEM60, AGMO, MYRIP, TUBA3D, GRM5, CAMKK2, NECTIN4, TTN, ARL4D, CARD11, CACNA1B, EWSR1, ARID4B, AP2A1, TMEM132A, PPP1R13L, HADH, MAGI2, SCN7A, CSPG4, KCNA5, RAB37, PLA2G4D, VPS13C, ZNF347, CNTNAP4, PI4KA, ZNF382, VWA8, ESPL1, ATP2B2, CCNB3, PABPC1, FLG, GDPD3, LONP2, IDO1, MCM7, OR4X2, ULK4, HNRNPA0, GNRHR, PLEKHG4, DIP2A, IFIH1, SEMA6A, KLK4, CTNND2, MAP2K7, PDZD2, PIEZO1, NHSL1, BTBD18, BCL9, NUP210L, NFYC, YJU2B, RBFOX1, GRID2, TMEM132B, PTEN, SOHLH1, TERF1, COL12A1, RNF208, ARHGAP6, ALDH9A1, TBX5, TRHDE, C3, NRK, UNC5B, SHC3, MUC16, UNC93A, KIAA1217, ADAMTSL2, VPS26C, NUP160, PLCH2, MTOR, EMX2, UBE2Q1, WDR76, ZW10, RAPGEF6, SBF1, MBD5, COLEC11, DRAM2, HYCC2, RETNLB, COPS7B, EIF1AX, RGS2, ADGRA3, DMD, SMIM21, PDCD11, LRRC27, MELK, BCL11A, ELL2, PKDREJ, KIAA1671, ATL1, FOXO1, STAB1, PRG3, PDCL2, KNL1, COL17A1, CRX, DNMT3L, OR9I1, ZC3H14, GUCY2D, YLPM1, LDOC1, NEMF, NOL8, TLR8, PLD5, MYH15, WASF3, DSP, GJA10, LRP1, BUB1, SOX12, MAP1B, UFL1, SPECC1, FAM234A, TBC1D12, RFXANK, PTBP1, FKRP, ZNF500, MED13L, PRRT3, MYH14, KIF13A, DLEC1, VILL, FOXD2, FBN1, MFSD6L, PDS5B, SLC8A2, LPCAT1, KSR1, ADAM21, TONSL, ALDOA, ARHGAP45, DPP8, TAT, EVPLL, IRX1, GJA8, ELAVL2, BRD3, EPN3, SSH1, UNC5D, UNC13D, ISYNA1, DGKH, GPLD1, OR2Z1, MINAR1, PDE10A, DDX11, CCDC70, LIPE, IL1RAPL1, SEC24D, PKHD1L1, PEX3, RAB34, SV2C, F9, NEK10, RTL1, GRIA4, TSPYL6, RNGTT, LILRB2, FOXJ1, SPG11, ATP6V1H, CHGB, MS4A1, FAM186A, SF1, HIVEP1, ZNF25, NXT1, CNMD, HJV, ZNF853, KY, MAP3K12, KCNE3, CSGALNACT2, PTRH1, OGFRL1, SORCS1, NR1H4, KLHL15, RSPH3, RIMBP2, BIRC6, COL9A3, MAP6, OR14C36, DGKI, DGKZ, KALRN, STAT5A, DNAH5, PLXNB1, WDR87, KRTAP3-3, MAGEC3, HPCAL1, PMPCA, MYO10, MARCHF5, UBAP2, ANKRD11, OTOL1, OR5M1, NCOR2, THOC2, IARS1, PER2, RHPN2, ZNF697, MALT1, OR12D3, UQCRC2, CDC27, HIPK2, ZMYM1, NETO2, CA13, ZNF618, ATP10A, POLR2H, ARRB2, RAB44, MET, DZIP3, TMEM169, ATP1A4, DSG1, SLC4A3, DNAH7, GCNA, ADGRG5, NPM2, TOPBP1, CIC, ITPR1, PLCB1, SLC2A4, ASCL2, RFX7, PTPRU, ZNF536, CSMD2, MXRA8, COLGALT2, U2AF2, QRICH2, KMT2A, PTH2, PTPRE, MAST4, BSG, GARRE1, ADIPOR2, FBXL13, FOXF2, NF2, NLRP9, MUC5B, MDH1, CUX2, TCEAL4, NFE2L1, ZNF462, SNW1, TBC1D32, ANKRD9, RHOA, KLHL1, PRPF31, CD5, PTPN7, TRAM2, OR2J2, PRDM9, N4BP2, PHF3, PDX1, SAMSN1, TBX22, FN1, EXOC2, DNASE1L2, RGL2, NIBAN2, PAPPA2, MYCBP2, JADE1, GNA13, NDRG4, CAPN14, FIBIN, FUT1, FKBP9, OR52A5, ZNF257, UNC79

Column: 41467_2017_174_MOESM10_ESM.xlsx-Supplementary_Data9-Fusion_Partner_2
Caption: Data 6–8, p < 0.001, Fisher’s exact test. Of the 12 fusions only one (NF2-DDX4**9**)  Supplementary Data 9
Genes (9): PPIL2, RBFOX2, MBD3, ADNP, DDX49, NIPSNAP1, ARHGAP20, PHF21A, COA1

Column: 41467_2017_174_MOESM5_ESM.xlsx-Supplementary_Data4-Gene_name
Caption: passed RNA-Seq quality control, as supported by ≥8 spanning RNA-sequenced mate pairs (Supplementary Data **4**)  Supplementary Data 4
Genes (48): EYA1, PHF21A, UMAD1, LUC7L3, DDX18, SIMC1, KDM5B, BRIP1, MBD3, AXDND1, CDC20, DDX49, MED13, SULF1, RNF13, BICC1, TLR4, IGSF5, C4BPA, NIPSNAP1, GPC6, ADRB2, NELL1, TRIP12, PLCB1, PDE1C, ZNF814, C11orf58, SOAT1, INTS2, IGSF21, NPNT, SLC35A1, PAK1, PKP4, CALCOCO2, BACH1, PLCB4, ARHGAP20, NOX4, CYP4B1, LRRK1, HS2ST1, SYT1, PCNP, LIPA, MFAP3, PPIL2

Column: 41467_2017_174_MOESM5_ESM.xlsx-Supplementary_Data4-Gene_ENS_ID
Caption: passed RNA-Seq quality control, as supported by ≥8 spanning RNA-sequenced mate pairs (Supplementary Data **4**)  Supplementary Data 4
Genes (45): PCP4, NEGR1, TSHZ2, AAMDC, ZNF417, CD44, BNC2, PPM1E, GRIK1, IKBKE, C8orf34, DPH6, CALCOCO2, MEF2A, PAWR, GALNT10, PLEKHH3, CD55, CHSY1, SUDS3, PLCB4, BIN2, SOS1, UBA2, CDH6, TMEM178A, SLC16A12, BRAP, SH3TC2, NF2, MAP3K3, CAST, TBCK, SLC16A14, BRCC3, LRRC49, IGLL5, PSMC5, PSPH, COG1, TMEM117, TNIK, TLK2, MINDY2, CYP4X1

Column: 41467_2017_174_MOESM6_ESM.xlsx-Supplementary_Data5-Unnamed_4
Caption: a targeted sequencing panel to capture both exons and introns of NF2 (Supplementary Data **5**)  Supplementary Data 5
Genes (16): TRAF7, EWSR1, ATM, CHD5, NF2, AKT1, SMO, KLF4, PAPPA2, ARID1A, RAD54L, DGKI, ARID2, GRIA4, INSRR, UNC5B

Column: 41467_2017_174_MOESM7_ESM.xlsx-Supplementary_Data6-Hugo_Symbol
Caption: but confirmed their common occurrence (7/30, 23%) in sporadic meningiomas (Fig. 3a, Supplementary Data **6**)  Supplementary Data 6
Genes (12): UNC5B, SMO, TRAF7, AKT1, CHD5, DGKI, INSRR, NF2, PAPPA2, ARID1A, EWSR1, GRIA4
